Paper: PMC12827702
Source: Rummagene, which extracts columns of genes from supplementary tables. Genes are given as human symbols even where the study used another organism, and not in the table's order.

Column: fmed-12-1718669.nxml-Table_1-Therapeutic_gene
Genes (7): DDC GDNF BDNF CYP46A1 GBA1 HTT GAD1

Column: fmed-12-1718669.nxml-Table_2-Target_genes
Genes (12): MAPT LRRK2 BDNF SNCA APOE DDC GBA1 HTT C9orf72 FUS TARDBP SOD1
